Paper: PMC7080693
Source: Rummagene, which extracts columns of genes from supplementary tables. Genes are given as human symbols even where the study used another organism, and not in the table's order.

Column: 109_2020_1875_MOESM8_ESM.docx-0-Symbol
Caption: activated key regulators of inflammation (e.g., NFKB1, CREB1, TNF, IL1B, TLRs, MYD88; Supplemental Table **6**)  (DOCX 16 kb)
Genes (33): WNT3A, TNF, TLR2, MYD88, IL17A, IL10RA, ARRB2, ASXL1, PAF1, IRF5, ITGB1, HNF4A, TLR9, IL13, RIGI, SOCS1, KLK5, MRTFA, MAP4K4, PPRC1, NFKB1, TAB1, IRF3, TLR3, GH1, MARK2, ARHGAP21, PRKCA, IL1B, MYC, CREB1, IL18, OSCAR

Column: 109_2020_1875_MOESM3_ESM.docx-0-Western_blot
Caption: procedures (for details see Supplemental File 2). For antibodies used please see Supplemental Table **1**  (DOCX 14 kb)
Genes (6): RICTOR, MAP1LC3B, CREB1, GAPDH, DDIT3, CD68

Column: 109_2020_1875_MOESM9_ESM.docx-0-Symbol
Caption: Table 6. Inhibited IL10RA was predicted for both LIG and IUS pups. On PND **7**  (DOCX 17 kb)
Genes (36): PPARGC1B, HSF2, INSR, CA4, PPARA, TFEB, HELLS, RICTOR, XBP1, SPHK1, NRF1, ALDH1A2, TCF7L2, SP1, EP400, KDM5A, RBPJ, CD44, PCK1, HNF1A, ERG, IKBKG, MKNK1, KDM5B, PHF21A, PPARG, NME1, KLF15, PNPLA2, TRAP1, LHX1, HNF4A, NUPR1, HTT, CST5, NFE2L2
